Paper: PMC12492642
Source: Rummagene, which extracts columns of genes from supplementary tables. Genes are given as human symbols even where the study used another organism, and not in the table's order.

Column: 12866_2025_Article_4358.nxml-Table_1-Gene
Genes (6): ASPM, GM2A, NAV3, PRDM7, TRIM24, ZSWIM5

Column: 12866_2025_4358_MOESM1_ESM.xlsx-Table_S5-Unnamed_4
Genes (50): AKR1B15, AKR1D1, ANKS1B, ARSA, ASPM, ASPNAT, C17orf58, CCRL2, CD200R1, CDH2, CENPI, CHSY3, CNTN5, COX7C, CSMD2, CYSLTR1, DLEU7, DMRTA1, DTL, DTX4, EHHADH, FAM111A, FRMPD2, GABRA2, GM2A, HS3ST1, IL1RAPL2, KCNH8, KPNA2, KRAS, LRP3, MGAT4A, MSH2, NDN, NEK1, PLEKHB2, POTEF, POTEM, SERPINE2, SH3RF1, SLC22A3, SLC35D1, ST8SIA4, THAP12, TMEM200A, UGT8, ZBTB41, ZNF221, ZNF678, ZSWIM5
